Paper: PMC9194136
Source: Rummagene, which extracts columns of genes from supplementary tables. Genes are given as human symbols even where the study used another organism, and not in the table's order.

Column: mmc2.xlsx-DEG-gene
Caption: downregulation in PDAC. The complete results of differential gene expression analysis are presented in **Table S1**  Table S1. Differential gene expression analysis results, related to STAR Methods
Genes (489): ABCA3, ABCA8, ABCB1, ABCD2, ABO, ACACB, ACADSB, ACAT1, ACE, ACER1, ACOT11, ACOT4, ACP6, ACSL5, ACSL6, ACSM2B, ACSS2, ADCY1, ADCY5, ADCY8, ADH1B, ADHFE1, ADPRH, ADSS2, AGPAT2, AHCY, AK4, ALAS1, ALAS2, ALB, ALDH3B1, ALDOA, ALG3, ALG9, ALK, ALOXE3, ALPP, AMHR2, AMPD1, ANXA3, AOX1, APOBEC4, AQP4, AQP5, AQP7B, ARG1, ART4, ASL, ASPA, ASPH, ASPNAT, ATIC, ATP1A2, ATP1A4, ATP1B2, ATP1B3, ATP2B2, ATP2C2, ATP4A, ATP4B, ATP5F1A, ATP5F1E, ATP5ME, ATP5MF, ATP5PD, ATP5PO, ATP6V1E2, B3GALT1, B3GNT3, B3GNT7, B4GALNT3, B4GALT2, B4GALT4, BCAP31, BCO1, BDH1, BLVRB, BPNT1, BRSK2, BUD23, C1GALT1C1, CA13, CA14, CAMK1D, CARS1, CBLC, CBR1, CD36, CDC25C, CDC42BPA, CDC42BPG, CDK1, CDK16, CDK18, CDK7, CDS1, CELSR3, CERK, CERS4, CHEK1, CHST6, CKMT1A, CKMT1B, CLC, CMA1, COPG1, COX6A2, COX6B1, COX6B2, COX6C, COX7B, COX8A, CPA6, CTDSP1, CTSE, CUBN, CYB5R2, CYC1, CYP26A1, CYP2C18, CYP2C19, CYP2J2, CYP2S1, CYP3A5, CYP3A7, CYP4F3, DBH, DGAT1, DGKK, DGUOK, DHCR7, DHRS3, DOLPP1, DPM2, DPYS, DTYMK, DUSP4, DUSP7, EBP, ECH1, ECHS1, EIF2AK1, EIF2AK3, ELOVL1, ENO2, ENTPD2, EPHA1, EPHA10, EPHA2, EPHA4, EPHB3, EPHB4, EPHX2, EPM2A, ERBB2, ERN1, FARSB, FBP1, FDPS, FHL2, FITM1, FKBP1B, FKBP4, FKBP8, FLT3, FOSL1, FPGS, FTSJ1, FUT1, FUT2, FUT3, G0S2, GAL3ST3, GALE, GALNT12, GALNT17, GALNT5, GALNT6, GAMT, GAPDH, GARS1, GFUS, GGTLC1, GLS2, GMDS, GNMT, GPAM, GPD2, GPI, GPLD1, GPT, GPX2, GPX3, GRHL1, GRK3, GSS, GSTO1, GSTO2, GSTP1, GTF2F1, GUK1, GYS1, HAAO, HAS3, HIPK2, HK1, HK2, HKDC1, HMBS, HPD, HPRT1, HS3ST1, HSD11B2, HTATIP2, HYAL4, INPP1, INPP4B, IRAK1, ITPK1, ITPKA, ITPKC, KL, LDHA, LDHB, LDLR, LPCAT2, LPCAT4, LPL, LRRK2, LYPLA2, MANSC1, MAP2K3, MAPK13, MAPK15, MAPK3, MBOAT2, MBOAT7, MCCC1, MCCC2, MDH2, MECR, MELK, MERTK, MET, METTL5, MGAT3, MGAT4A, MGAT4B, MGLL, MGST1, MGST2, MGST3, MKNK1, MOGAT3, MPO, MRM3, MSMO1, MST1R, MTHFD1, MUSK, MVD, MYLK3, MYLK4, NAGS, NANS, NAPRT, NAT14, NDUFA1, NDUFA13, NDUFAB1, NDUFB4, NDUFB7, NDUFB9, NDUFS6, NDUFS8, NEK2, NEURL1, NLK, NPAS2, NPC1, NPC1L1, NPR1, NQO1, NR1D1, NSDHL, NT5C1A, NTAQ1, NTRK2, NUAK2, NUDT5, NUP62CL, OTC, PADI1, PAFAH1B2, PAFAH1B3, PAICS, PAK3, PAK4, PBK, PCBD1, PCYT2, PDE1C, PDE2A, PDE4C, PDIA3, PFKL, PGK1, PGLYRP1, PGLYRP2, PGM5, PHLPP1, PIGT, PIGU, PIKFYVE, PIM3, PIP4K2C, PIP5KL1, PKM, PKMYT1, PLA2G4F, PLAAT2, PLAAT3, PLCB3, PLCD3, PLCL1, PLCL2, PLD4, PLIN3, PLOD3, PLXNB3, PNCK, PNLIPRP1, PNP, PNPLA2, POLB, POLD2, POLR2H, POLR2I, POLR2J, PON2, POR, PORCN, PPA2, PPIA, PPIAL4G, PPM1K, PPP2R1A, PPP4C, PRDX5, PRKAR2B, PRKCI, PRKCQ, PRKCSH, PTGDS, PTGES, PTGS2, PTK6, PTP4A3, PTPRB, PTPRH, PTPRS, PTPRU, PTS, PYCR3, PYGB, QPRT, RBP3, RDH13, REV3L, RGN, RIOK3, RIPK4, RNF128, RNPEP, RPN1, RPN2, RPS6KA4, RWDD2A, SARDH, SCD, SDC1, SDR16C5, SEC11C, SETDB2, SFXN3, SGK3, SGPP2, SH3RF1, SH3RF2, SHPK, SLC12A3, SLC16A1, SLC16A3, SLC16A5, SLC16A7, SLC16A9, SLC1A2, SLC1A5, SLC20A1, SLC22A16, SLC25A1, SLC2A1, SLC2A14, SLC33A1, SLC35A2, SLC35B2, SLC35C1, SLC37A1, SLC39A4, SLC41A1, SLC44A4, SLC46A1, SLC52A2, SLC52A3, SLC67A1, SLC6A13, SLC6A14, SLC6A20, SLC6A8, SLC7A10, SLC7A11, SLC8A3, SLC9A1, SLC9A2, SLC9A4, SLCO4A1, SMOX, SMURF1, SMYD3, SOD1, SORD, SQLE, SRC, SREBF1, SSH3, ST6GALNAC1, ST6GALNAC3, STAMBP, STARD10, STK24, STK39, STUB1, STYK1, SUCLG2, SULT1B1, SULT1C2, SULT2B1, TALDO1, TECR, TEK, TFRC, TK1, TMEM54, TMT1A, TMT1B, TNFRSF21, TNIK, TPI1, TPMT, TPO, TPST2, TRAF7, TRHDE, TST, TTLL10, TUFM, TUT4, TXN, UBAC2, UBE2C, UBE2D4, UBE2M, UBE2S, UGT1A1, UGT1A10, UGT1A6, UGT1A7, UGT8, ULK2, UPP1, USP44, USP51, XDH, YKT6, ZDHHC12, ZDHHC3, ZDHHC7, ZDHHC9, ZNRF1

Column: mmc2.xlsx-DEG-Gene_name
Caption: downregulation in PDAC. The complete results of differential gene expression analysis are presented in **Table S1**  Table S1. Differential gene expression analysis results, related to STAR Methods
Genes (481): ABCA3, ABCA8, ABCB1, ABCD2, ABO, ACACB, ACADSB, ACAT1, ACE, ACER1, ACOT11, ACOT4, ACP6, ACSL5, ACSL6, ACSM2B, ACSS2, ADCY1, ADCY5, ADCY8, ADH1B, ADHFE1, ADPRH, ADSS2, AGPAT2, AHCY, AK4, ALAS1, ALAS2, ALB, ALDH3B1, ALDOA, ALG3, ALG9, ALK, ALOXE3, ALPP, AMHR2, AMPD1, ANXA3, AOX1, APOBEC4, AQP4, AQP5, ARG1, ART4, ASL, ASPA, ASPH, ASPNAT, ATIC, ATP1A2, ATP1A4, ATP1B2, ATP1B3, ATP2B2, ATP2C2, ATP4A, ATP4B, ATP5F1E, ATP5ME, ATP5MF, ATP5PD, ATP6V1E2, B3GALT1, B3GNT3, B3GNT7, B4GALNT3, B4GALT2, B4GALT4, BCAP31, BCO1, BDH1, BLVRB, BPNT1, BRSK2, BUD23, C1GALT1C1, CA13, CA14, CAMK1D, CARS1, CBLC, CBR1, CD36, CDC25C, CDC42BPA, CDC42BPG, CDK1, CDK16, CDK18, CDK7, CDS1, CELSR3, CERK, CERS4, CHEK1, CHST6, CKMT1A, CKMT1B, CLC, CMA1, COPG1, COX6A2, COX6B1, COX6B2, COX6C, COX7B, COX8A, CPA6, CTDSP1, CTSE, CUBN, CYB5R2, CYC1, CYP26A1, CYP2C18, CYP2C19, CYP2J2, CYP2S1, CYP3A5, CYP3A7, CYP4F3, DBH, DGAT1, DGKK, DGUOK, DHCR7, DHRS3, DOLPP1, DPM2, DPYS, DTYMK, DUSP4, DUSP7, EBP, ECH1, ECHS1, EIF2AK1, EIF2AK3, ELOVL1, ENO2, ENTPD2, EPHA1, EPHA10, EPHA2, EPHA4, EPHB3, EPHB4, EPHX2, EPM2A, ERBB2, ERN1, FARSB, FBP1, FDPS, FHL2, FITM1, FKBP1B, FKBP4, FKBP8, FLT3, FOSL1, FPGS, FTSJ1, FUT1, FUT2, FUT3, G0S2, GAL3ST3, GALE, GALNT12, GALNT17, GALNT5, GALNT6, GAMT, GAPDH, GFUS, GGTLC1, GLS2, GMDS, GNMT, GPAM, GPD2, GPI, GPLD1, GPT, GPX2, GPX3, GRHL1, GSS, GSTO1, GSTO2, GSTP1, GTF2F1, GUK1, GYS1, HAAO, HAS3, HIPK2, HK1, HK2, HKDC1, HMBS, HPD, HPRT1, HS3ST1, HSD11B2, HTATIP2, HYAL4, INPP1, INPP4B, IRAK1, ITPK1, ITPKA, ITPKC, KL, LDHA, LDHB, LDLR, LPCAT2, LPCAT4, LPL, LRRK2, LYPLA2, MANSC1, MAP2K3, MAPK13, MAPK15, MAPK3, MBOAT2, MBOAT7, MCCC1, MCCC2, MDH2, MECR, MELK, MERTK, MET, METTL5, MGAT3, MGAT4A, MGAT4B, MGLL, MGST1, MGST2, MGST3, MKNK1, MOGAT3, MPO, MSMO1, MST1R, MTHFD1, MUSK, MVD, MYLK3, MYLK4, NAGS, NANS, NAPRT, NAT14, NDUFA1, NDUFA13, NDUFAB1, NDUFB4, NDUFB7, NDUFB9, NDUFS6, NDUFS8, NEK2, NEURL1, NLK, NPAS2, NPC1, NPC1L1, NPR1, NQO1, NR1D1, NSDHL, NT5C1A, NTAQ1, NTRK2, NUAK2, NUDT5, NUP62CL, OTC, PADI1, PAFAH1B2, PAFAH1B3, PAICS, PAK3, PAK4, PBK, PCBD1, PCYT2, PDE1C, PDE2A, PDE4C, PDIA3, PFKL, PGK1, PGLYRP1, PGLYRP2, PGM5, PHLPP1, PIGT, PIGU, PIKFYVE, PIM3, PIP4K2C, PIP5KL1, PKMYT1, PLA2G4F, PLAAT2, PLAAT3, PLCB3, PLCD3, PLCL1, PLCL2, PLD4, PLIN3, PLOD3, PLXNB3, PNCK, PNLIPRP1, PNP, PNPLA2, POLB, POLD2, POLR2H, POLR2I, POLR2J, PON2, POR, PORCN, PPA2, PPIA, PPIAL4G, PPM1K, PPP2R1A, PPP4C, PRDX5, PRKAR2B, PRKCI, PRKCQ, PRKCSH, PTGDS, PTGES, PTGS2, PTK6, PTP4A3, PTPRB, PTPRH, PTPRS, PTPRU, PTS, PYCR3, PYGB, QPRT, RBP3, RDH13, REV3L, RGN, RIOK3, RIPK4, RNF128, RNPEP, RPN1, RPN2, RPS6KA4, RWDD2A, SARDH, SCD, SDC1, SDR16C5, SEC11C, SETDB2, SFXN3, SGK3, SGPP2, SH3RF1, SH3RF2, SHPK, SLC12A3, SLC16A1, SLC16A3, SLC16A5, SLC16A7, SLC16A9, SLC1A2, SLC1A5, SLC20A1, SLC22A16, SLC25A1, SLC2A1, SLC2A14, SLC33A1, SLC35A2, SLC35B2, SLC35C1, SLC37A1, SLC39A4, SLC41A1, SLC44A4, SLC46A1, SLC52A2, SLC52A3, SLC67A1, SLC6A13, SLC6A14, SLC6A20, SLC6A8, SLC7A10, SLC7A11, SLC8A3, SLC9A1, SLC9A2, SLC9A4, SLCO4A1, SMOX, SMURF1, SMYD3, SOD1, SORD, SQLE, SRC, SREBF1, SSH3, ST6GALNAC1, ST6GALNAC3, STAMBP, STARD10, STK24, STK39, STUB1, STYK1, SUCLG2, SULT1B1, SULT1C2, SULT2B1, TALDO1, TECR, TEK, TFRC, TK1, TMEM54, TMT1A, TMT1B, TNFRSF21, TNIK, TPI1, TPMT, TPO, TPST2, TRAF7, TRHDE, TST, TTLL10, TUFM, TXN, UBAC2, UBE2C, UBE2D4, UBE2M, UBE2S, UGT1A1, UGT1A10, UGT1A6, UGT1A7, UGT8, ULK2, UPP1, USP44, USP51, XDH, YKT6, ZDHHC12, ZDHHC3, ZDHHC7, ZDHHC9, ZNRF1

Column: mmc5.xlsx-Sheet1-Gene_name; mmc5.xlsx-Sheet1-Ensembl_ID
Caption: associated with poor prognosis in pancreatic cancer which had an overexpression in PDAC (see **Table S4**)  Table S4. Genes associated with poor prognosis in pancreatic cancer which had a significant differential expression in PDAC, related to Figure 6
Genes (39): ACOT4, AK4, ALDH3B1, ALPP, ANXA3, ASPH, B3GNT3, BLVRB, CDK1, CDK7, CHEK1, COX6B2, ELOVL1, ERBB2, FOSL1, HAS3, HTATIP2, INPP4B, LDHA, LDLR, MELK, MET, MGLL, MTHFD1, PBK, PRKCI, PTGES, PTK6, RIOK3, RIPK4, SLC16A1, SLC2A1, SLC6A14, SQLE, SSH3, STAMBP, STK24, UBE2C, UGT1A10
